Paper: PMC3494732
Gene lists read by software from the paper's tables and supplementary files (Rummagene). Names were converted to human gene symbols, whatever the organism studied; row order is not kept.

Column: v1.xml-Table_1-Unnamed_1
Genes (7): COQ10B, BOLL, GTPBP1, ZHX3, PLCL1, RFTN2, TOP1
